Paper: PMC9375371
Gene lists read by software from the paper's tables and supplementary files (Rummagene). Names were converted to human gene symbols, whatever the organism studied; row order is not kept.

Column: 12864_2022_8804_MOESM11_ESM.xlsx-Sheet1-Unnamed_2
Caption: information for specific regions of CNVRs within the genes were listed in Additional file **11**  Additional file 11: Table S11. qPCR primer and probe sequence information
Genes (7): LRPAP1, GPR153, CFAP46, ADAP1, GCG, FANCA, MCF2L
